Paper: PMC8141587
Gene lists read by software from the paper's tables and supplementary files (Rummagene). Names were converted to human gene symbols, whatever the organism studied; row order is not kept.

Column: fneur-12-627975.nxml--Injury_level
Caption: (N = 8) or TMS-transspinal PAS (N = 6) during locomotor training (Figure 1B; **Table 1**)  Participant characteristicsC4T7T6C5T12T11T8C7
Genes (6): CD6, C5, C7, C4A, CD2, CD1A
